Paper: PMC9160069
Gene lists read by software from the paper's tables and supplementary files (Rummagene). Names were converted to human gene symbols, whatever the organism studied; row order is not kept.

Column: 41598_2022_Article_13291.nxml--Node
Caption: The network of miRNAs and predicted targets (hub genes) is presented in Table **4**  miRNA-target gene and TF-target gene interactionJUNDHSF2SMAD4ATF6ELF3TFAP2AMAXPGRYY1MXI1ALX1STAT3EP300NFYAFOXF2XAB2KHDRBS1RELASRYDRAP1PARP1FOXD3JUNMYBKDM4BEBF1GATA2TBP
Genes (313): ABCA1, ABCB1, ACD, ACTBL2, ACTC1, ADAMTS10, ADCYAP1, AGAP2, AK1, ALOX5, ANLN, APOD, ARHGAP9, ARL6IP1, ASB16, ASB9, ATF7IP, ATP13A2, ATXN7L1, BACH2, BCAP31, BCOR, BTF3, BUB1B, CAMSAP3, CASC3, CDH23, CDK1, CDK15, CDKN1C, CDKN3, CNN1, CNTNAP4, COL6A3, COMMD7, COMP, CREB3L1, CRNN, CRTC3, CSF2RA, CSNK1G1, CTNNA2, CYGB, DCC, DEAF1, DIP2B, DLG2, DLGAP5, DMBT1, DNAJC4, DPP4, DUSP1, DYSF, EDARADD, EEF1A2, EGFR, EGR1, EIF3B, EIF4B, ELK1, ERRFI1, ESR1, ETS1, ETV6, EXOSC8, FAM111B, FAM20C, FBP2, FCHO1, FGB, FGF21, FKBP5, FKBP8, FLG, FN1, FOSL2, FOXK1, FOXM1, FOXN3, FOXP1, GAB1, GADD45G, GCG, GID8, GLG1, GLI3, GLP1R, GPATCH4, GPX2, GREB1, GSK3A, GTF2H2C, HADH, HEYL, HLA-DQA1, HRAS, HSD17B3, HSP90AA1, HSPA2, ID3, IFI27L2, IFIT3, IGF2BP3, IKZF4, IL10, IL5RA, IL6ST, INS, INSR, IP6K3, IRS1, ISX, JMJD6, KANK4, KCNG3, KCNH1, KIAA0408, KIF18A, KIF20A, KIF20B, KIF4A, KLF10, KLF11, KLHL1, KRT13, KRT16, KRT6A, KRTAP13-3, KRTAP3-1, KRTAP3-2, KRTAP4-2, KRTAP5-1, LAMB3, LAT, LCE1F, LCE3D, LCE3E, LCN2, LIG3, LNX1, LOXL1, LRRC7, LSM11, LUC7L, LYZ, MAGEA2, MAL, MAP1A, MAP3K8, MAPK3, MAST3, MATN3, MED10, MED13L, MED25, MEX3C, MRPL37, MRPL49, MT2A, MTMR3, MYC, MYCN, MYH11, MZT2B, NAT10, NCKAP5, NCSTN, NDRG4, NDUFA8, NEDD8, NEDD9, NEFM, NEK6, NES, NFKBIA, NPTX2, NR0B2, NR1D2, NTN1, NUCLEOLIN, NUP205, NXN, OAS1, OIP5, PBK, PBX1, PCDH7, PDK3, PDLIM3, PFKFB2, PGAP2, PHLDA1, PIK3CA, PIR, PKN1, PLCE1, PLOD3, POLR1D, POSTN, POU5F1, POU6F2, PRAM1, PREX1, PRKACA, PRKCSH, PRMT6, PRPF8, PSMA6, PTBP1, QRICH2, RAB4A, RADIL, RALB, RASD1, RASSF1, RBM22, RBM23, RNASE2, RNPS1, ROBO1, RPL18, RPL18A, RPL19, RPL31, RPL8, RPRD2, RPS15, RPS28, RPS6, RRM2, RUNX1T1, RWDD2B, RXRG, SACK1B, SAE1, SAMD3, SAMHD1, SELPLG, SERPINA3, SF3A1, SFRP4, SFTPD, SGTA, SH3BP2, SH3RF1, SHCBP1, SHISA5, SIAH2, SLC1A5, SLC35E1, SMAD1, SMAD9, SMIM5, SMURF1, SNX12, SNX19, SOS1, SP4, SPC24, SPRR1A, SPRR2D, SPRR3, SQSTM1, ST6GALNAC6, STAT1, STUB1, SULT1C2, SUN2, SYVN1, TCF7L2, TCOF1, TFAP2C, TFF3, THRB, TK1, TMED5, TMEM108, TMEM174, TNFAIP8, TNFRSF11A, TNFRSF1A, TNKS, TOP2A, TPI1, TPM2, TPX2, TRAPPC3, TRIM24, TSHZ3, TTC8, TTI1, TTN, TXNDC9, TYMS, UBE2E2, UBXN10, UCHL1, USP1, UTP14A, VASP, VAV3, WASF1, WDR3, YBX1, YIPF3, YIPF4, ZFHX3, ZFP36, ZFP36L1, ZNF326, ZNF581, ZNF622, ZNRF1

Column: 41598_2022_Article_13291.nxml--Target_genes
Genes (28): ANLN, BUB1B, CDK1, EGFR, ESR1, EXOSC8, FKBP5, FN1, HSP90AA1, MAPK3, MAST3, MED10, MYC, NEDD8, NEK6, OIP5, POU6F2, PRMT6, PSMA6, RNPS1, SGTA, SMAD9, SQSTM1, STUB1, TK1, TNFRSF1A, TTN, YBX1

Column: 41598_2022_Article_13291.nxml--Target_genes_1
Genes (28): ANLN, BUB1B, CDK1, EGFR, ESR1, FKBP5, FN1, HSP90AA1, KRTAP4-2, LNX1, MAPK3, MAST3, MED10, NEDD8, NEK6, OIP5, POU6F2, PRMT6, PSMA6, RNPS1, SGTA, SMAD9, SQSTM1, STUB1, TK1, TNFRSF1A, TTN, YBX1

Column: 41598_2022_Article_13291.nxml--TF
Genes (28): ALX1, ATF6, DRAP1, EBF1, ELF3, EP300, FOXD3, FOXF2, GATA2, HSF2, JUN, JUND, KDM4B, KHDRBS1, MAX, MXI1, MYB, NFYA, PARP1, PGR, RELA, SMAD4, SRY, STAT3, TBP, TFAP2A, XAB2, YY1
